Paper: PMC12542026
Source: Rummagene, which extracts columns of genes from supplementary tables. Genes are given as human symbols even where the study used another organism, and not in the table's order.

Column: SC-016-D5SC05199A-s001.pdf-21-N13
Genes (16): C6 POLR3G POLR3E C7 CNOT11 POLR3F CKLF C5 POLR3H C3 C9 C12orf57 C2 NUCLEOLIN MIEN1 CD82

Column: SC-016-D5SC05199A-s001.pdf-23-C7
Genes (10): POLR3E C6 MIEN1 CNOT11 POLR3G POLR3F CD82 C7 C12orf57 POLR3H

Column: SC-016-D5SC05199A-s001.pdf-24-O11
Genes (7): C7 C9 C6 C5 C3 C12orf57 C2

Column: SC-016-D5SC05199A-s001.pdf-24-C10
Genes (9): CKLF C7 NUCLEOLIN C3 C2 C9 C12orf57 C6 RPS18

Column: SC-016-D5SC05199A-s001.pdf-24-N16
Genes (7): MIEN1 POLR3G NUCLEOLIN CNOT11 POLR3F CD82 CKLF

Column: SC-016-D5SC05199A-s001.pdf-25-S4
Genes (6): RPS18 C12orf57 C7 C3 C2 C6
